Paper: PMC7037569
Source: Rummagene, which extracts columns of genes from supplementary tables. Genes are given as human symbols even where the study used another organism, and not in the table's order.

Column: BMRI2020-6412593.nxml--Unnamed_0
Caption: Okayama et al.'s dataset presented a fold change of 5.763 in lung adenocarcinoma [17] (**Table 1**)  The significant changes of CDCA expression in transcription level between types of lung cancer and normal lung tissues (Oncomine Database)CDCA1Squamous cell lung carcinomaLung adenocarcinomaLarge-cell lung carcinomaCDCA2CDCA3CDCA4CDCA5CDCA6CDCA7CDCA8
Genes (8): CBX2, CDCA2, CDCA3, CDCA4, CDCA5, CDCA7, CDCA8, NUF2
